Paper: PMC7885404
Gene lists read by software from the paper's tables and supplementary files (Rummagene). Names were converted to human gene symbols, whatever the organism studied; row order is not kept.

Column: fgene-11-614688.nxml--Gene
Caption: edited livestock, with nearly 70% of the published work was conducted using this methodology (**Table 3**)  CRISPR-mediated gene knockin in livestockSOCS2BMPR1BTβ4FGF5GDF9FAT-1PcNRAMP1IARSPBD-2MSTNUCP1RSAD2ALPLPPT1tGFPOTOFCMAHhF9BgEgXyAphIAPPSNCAHTTGGTA1tdTomatohALBGFP
Genes (16): GDF9, RSAD2, GGTA1, PPT1, BMPR1B, UCP1, OTOF, IARS1, CD4, ALPL, SNCA, HTT, FGF5, SLC11A1, SOCS2, MSTN
